Gene lists read by software from the paper's tables and supplementary files (Rummagene). Names were converted to human gene symbols, whatever the organism studied; row order is not kept.

Genes (7): BBS2, FOXP3, NIPBL, PCNT, SLC19A2, STAT3, WFS1
Column: JDI-12-48.nxml--Genetic_diagnosis
Caption: The majority (**2**)  Molecular characteristics of the 36 positive patients1p36 duplication, 2q37.3 deletion2p21duplicationX chromosome deletionABCC8ADIPOQALMS1BBS2BLK/KLF11FBN1FOXP3GATA6GCKHNF1AHNF1BHNF4AINSRKLF11NIPBLPAX4PCNTSLC19A2STAT3TAP2WFS1

Paper: PMC7779271
